Gene lists read by software from the paper's tables and supplementary files (Rummagene). Names were converted to human gene symbols, whatever the organism studied; row order is not kept.

Genes (2182): A1CF, AASS, ABAT, ABCA12, ABCA13, ABCA4, ABCB5, ABCC11, ABCC2, ABCC3, ABCC6, ABHD6, ABI3, ABO, ABRA, ACAA1, ACADM, ACADSB, ACAN, ACAP1, ACE, ACE2, ACHE, ACKR1, ACO1, ACOT7, ACOX2, ACOXL, ACP3, ACSF2, ACSL5, ACSL6, ACSM2A, ACSM2B, ACSM5, ACTA1, ACTA2, ACTC1, ACTG2, ACTN2, ACTN3, ACY3, ADA2, ADAM12, ADAM19, ADAM33, ADAM8, ADAMDEC1, ADAMTS1, ADAMTS14, ADAMTS15, ADAMTS2, ADAMTS4, ADAMTSL4, ADCY2, ADCY7, ADGRE2, ADGRE5, ADGRF1, ADGRG2, ADGRG5, ADGRV1, ADH6, ADIPOQ, ADIRF, ADM2, ADORA3, ADPRHL1, ADRA2A, ADRA2C, ADSS1, AFM, AFMID, AGAP2, AGBL1, AGMAT, AGR2, AGT, AGXT, AGXT2, AHNAK2, AIF1, AIM2, AK1, AK4, AKAP12, AKAP6, AKNA, AKR1B1, AKR1B10, AKR1C2, AKR7A3, ALB, ALDH1A3, ALDH1L1, ALDH1L2, ALDH4A1, ALDH6A1, ALDOB, ALKAL2, ALOX15B, ALOX5, ALOX5AP, ALPI, ALPK3, ALPL, AMBP, AMDHD1, AMN, AMPD1, ANGPTL1, ANGPTL2, ANGPTL3, ANGPTL4, ANK1, ANKRD1, ANKRD2, ANKRD33B, ANKRD44, ANKS4B, ANO1, ANOS1, ANTXR1, ANXA1, ANXA13, ANXA2, AOAH, AOC1, AOX1, APBB1IP, APELA, APLNR, APOA2, APOBEC2, APOBEC3C, APOBEC3G, APOBR, APOC1, APOC3, APOD, APOE, APOL3, APOL6, APOM, AQP2, AQP3, AQP6, AQP7, AQP7B, AQP9, AREG, ARFGEF3, ARG2, ARHGAP15, ARHGAP25, ARHGAP30, ARHGAP4, ARHGAP45, ARHGAP9, ARHGDIB, ARHGEF6, ARID5A, ARL11, ARL4C, ARPP21, ARRB2, ARSF, ARSL, ART3, ASB10, ASB11, ASB15, ASB2, ASB5, ASCL5, ASF1B, ASPA, ASPDH, ASPG, ASPM, ASPN, ASPNAT, ASS1, ATF3, ATP12A, ATP1A2, ATP2A1, ATP2A3, ATP2B2, ATP6V0E2, AZGP1, AZU1, B4GALNT2, BACE2, BAIAP2L2, BANK1, BASP1, BATF, BCAT1, BCL11B, BCL2A1, BCL3, BDKRB2, BHLHA15, BHMT, BHMT2, BIN2, BIRC3, BIRC5, BKGD, BLK, BMAL2, BMP1, BMPR1B, BOLA2B, BPHL, BPI, BRINP1, BSND, BTG2, BTK, BTLA, BTN3A1, BTN3A2, BTN3A3, BTNL9, BUB1, C10orf71, C11orf21, C11orf96, C16orf54, C16orf89, C19orf33, C1QA, C1QB, C1QC, C1QTNF3, C1QTNF6, C1orf105, C1orf162, C2, C3, C3AR1, C3orf85, C4A, C4B, C4BPA, C4orf54, C5AR1, CA1, CA3, CA4, CA8, CABP1, CACNA1B, CACNA1E, CACNA1S, CACNA2D1, CACNB1, CACNG6, CADM2, CADM3, CALB1, CALB2, CALCA, CALHM2, CALHM6, CALML3, CALML6, CAMK2A, CAMK2B, CAP2, CAPN12, CAPN6, CAPN8, CARD11, CARMIL2, CARNS1, CASP1, CASP4, CASQ1, CASQ2, CASR, CAV1, CAV3, CAVIN4, CBS, CCDC69, CCDC80, CCDC85B, CCDC88B, CCL13, CCL18, CCL19, CCL2, CCL21, CCL22, CCL26, CCL3, CCL4, CCL5, CCL7, CCN4, CCN5, CCNA1, CCNB2, CCNP, CCR1, CCR2, CCR5, CCR7, CD14, CD163, CD163L1, CD180, CD19, CD1B, CD1C, CD1D, CD1E, CD2, CD207, CD209, CD22, CD244, CD247, CD248, CD27, CD276, CD28, CD300A, CD300E, CD300LB, CD36, CD37, CD38, CD3D, CD3E, CD3G, CD4, CD40, CD40LG, CD44, CD48, CD5, CD52, CD53, CD5L, CD6, CD68, CD69, CD7, CD72, CD74, CD79A, CD79B, CD84, CD86, CD8A, CD8B, CD8B2, CD93, CD96, CD99, CDC6, CDCP1, CDH11, CDH12, CDH15, CDH4, CDH6, CDHR2, CDHR5, CDKL1, CDKN1A, CDKN2A, CEBPB, CEBPD, CEL, CELF2, CEMIP, CENPF, CEP128, CERCAM, CES3, CFAP107, CFD, CFL2, CFP, CFTR, CGA, CH25H, CHAD, CHGA, CHI3L1, CHI3L2, CHIT1, CHL1, CHODL, CHP2, CHPF, CHRDL1, CHRDL2, CHRNA1, CHRNA4, CHRND, CHST1, CHST11, CHST15, CHST6, CIDEA, CIDEC, CIITA, CILP, CILP2, CIMAP1B, CIMIP2A, CKM, CKMT2, CLCN1, CLCNKA, CLDN1, CLDN14, CLDN16, CLDN19, CLDN2, CLDN4, CLDN5, CLEC10A, CLEC11A, CLEC12A, CLEC17A, CLEC18B, CLEC18C, CLEC2D, CLEC4F, CLEC4G, CLEC5A, CLEC7A, CLEC9A, CLRN3, CLSPN, CLSTN2, CMBL, CMKLR1, CMTM3, CMYA5, CNN1, CNR2, CNTRL, COL10A1, COL11A1, COL12A1, COL14A1, COL15A1, COL17A1, COL19A1, COL1A1, COL1A2, COL25A1, COL26A1, COL3A1, COL4A1, COL4A2, COL5A1, COL5A2, COL5A3, COL6A1, COL6A2, COL6A3, COL6A6, COL7A1, COL8A1, COL8A2, COLEC11, COLEC12, COLGALT1, COMP, COPZ2, CORO1A, CORO6, COX6A2, COX7A1, COXFA4L2, CP, CPAMD8, CPN2, CPNE4, CPNE5, CPNE6, CPXM1, CR1, CR2, CRABP2, CREB3L1, CREB3L3, CREB5, CRHBP, CRIPTO, CRISPLD2, CRLF3, CRTAM, CRYM, CSDC2, CSF1R, CSF2RA, CSF2RB, CSF3R, CSK, CSPG4, CST6, CST7, CSTA, CTH, CTHRC1, CTLA4, CTNNA3, CTSE, CTSK, CTSS, CTSV, CTSW, CTSZ, CTXN3, CTXND1, CUBN, CX3CR1, CXCL1, CXCL10, CXCL11, CXCL13, CXCL14, CXCL16, CXCL2, CXCL5, CXCL6, CXCL8, CXCL9, CXCR3, CXCR4, CXCR5, CXCR6, CYBB, CYFIP2, CYP17A1, CYP19A1, CYP1A1, CYP24A1, CYP27B1, CYP2B6, CYP2E1, CYP3A5, CYP4A11, CYP4A22, CYP4F11, CYP4F2, CYP4F3, CYP8B1, CYRIA, CYTH4, CYTIP, D2HGDH, DAO, DAPP1, DCLK1, DCSTAMP, DCXR, DDC, DDIT4, DDIT4L, DDN, DDTL, DDX3Y, DECR2, DEF6, DEFA3, DEFB1, DENND1C, DEPDC7, DEPP1, DERL3, DES, DGKA, DHDH, DHRS2, DHRS4, DHRS4L2, DHRS9, DIO1, DIO2, DIPK2B, DISP2, DLGAP1, DLGAP2, DLGAP5, DLK1, DMBT1, DMGDH, DMPK, DNAH11, DNAH17, DNAH5, DNAJC12, DNAJC5B, DNASE1, DNASE1L3, DNER, DNPH1, DOCK10, DOCK2, DOCK8, DOK2, DOK3, DPEP1, DPT, DPYS, DPYSL3, DPYSL5, DSC3, DSEL, DTHD1, DTL, DUSP15, DUSP2, DUSP26, DUSP4, DUSP9, E2F2, EBF2, ECEL1, ECM1, ECRG4, EDIL3, EEF1A2, EFHD2, EGF, EGFLAM, EGR1, EHF, EHHADH, EIF1AY, EIF3CL, ELF3, ELF5, ELFN2, ELN, EMB, EMILIN2, EMP3, EN1, ENO3, ENPP6, ENTPD1, ENTPD5, EOMES, EPHB2, ERAP2, ERFE, ERICH4, ERRFI1, ERVMER34-1, ESPL1, ESPN, ESRRB, ESRRG, ETNK2, ETNPPL, EVI2A, EVI2B, EXPH5, EYA1, F11, F13A1, FAAH, FABP1, FABP3, FABP4, FABP5, FADS6, FAIM2, FAM111B, FAM151A, FAM156B, FAM20A, FAM3D, FAM78A, FANCA, FAP, FASLG, FAT2, FAT4, FBLIM1, FBLN2, FBN1, FBP1, FBP2, FBXO32, FBXO40, FCAMR, FCER1A, FCER1G, FCER2, FCGBP, FCGR1A, FCGR2A, FCGR2B, FCGR2C, FCGR3A, FCGR3B, FCHO1, FCMR, FCN1, FCN3, FCRL1, FCRL2, FCRL3, FCRL5, FCRL6, FCRLA, FER1L6, FERMT3, FES, FGA, FGB, FGD2, FGF16, FGF7, FGG, FGR, FHL1, FHL2, FHL3, FITM1, FJX1, FKBP10, FKBP11, FKBP5, FLI1, FLNC, FLT3, FMN1, FMNL1, FMO1, FMO3, FMO4, FMO5, FN1, FN3K, FNDC1, FNDC4, FNDC5, FOLH1, FOLR2, FOS, FOXE1, FPR1, FPR2, FPR3, FRAS1, FREM2, FRMD1, FRZB, FSCN1, FSD2, FSTL1, FTCD, FUOM, FUT2, FUT3, FUT6, FUT9, FXYD2, FXYD4, FXYD5, FXYD7, FYB1, G6PC1, GABRA5, GABRB3, GABRD, GABRP, GAL3ST4, GALNT6, GAMT, GAPT, GAS1, GAS7, GASK1B, GATM, GBP1, GBP2, GBP3, GBP4, GBP5, GC, GCAT, GCDH, GCHFR, GCNT1, GCNT3, GCSAM, GDA, GDF15, GDF5, GDF6, GDPD3, GEM, GFI1, GGACT, GGH, GGT6, GGTA1, GGTLC2, GIMAP1, GIMAP2, GIMAP4, GIMAP6, GIMAP7, GIPC2, GJA1, GJA4, GJB1, GJB3, GJB6, GK, GLCCI1, GLDN, GLIPR1, GLIPR2, GLRA2, GLTPD2, GLYAT, GLYATL1, GLYCTK, GMFG, GMIP, GMNC, GNA15, GNG11, GNLY, GOLGA7B, GP2, GPAT3, GPC1, GPC5, GPD1, GPIHBP1, GPNMB, GPR132, GPR15, GPR155, GPR174, GPR18, GPR183, GPR34, GPR65, GPR68, GPR84, GPR85, GPR87, GPRC5A, GPSM3, GPT, GPT2, GPX3, GPX8, GRAMD1B, GRAP2, GREM1, GRIA4, GRIN2D, GRK5, GSDMA, GSTA1, GSTA2, GSTM1, GSTM3, GTSE1, GTSF1, GXYLT2, GYPC, GZMA, GZMB, GZMH, GZMK, GZMM, HAAO, HABP2, HAMP, HAND2, HAO1, HAO2, HAPLN3, HAVCR1, HBA1, HBA2, HBB, HCK, HCLS1, HCST, HDAC9, HDHD3, HECW1, HFE, HHATL, HHLA2, HIBCH, HJV, HK3, HLA-B, HLA-DMA, HLA-DMB, HLA-DOA, HLA-DOB, HLA-DPA1, HLA-DPB1, HLA-DQA1, HLA-DQA2, HLA-DQB1, HLA-DQB2, HLA-DRA, HLA-DRB1, HLA-DRB5, HLA-F, HLA-G, HMCN1, HMCN2, HMGA1, HMGA2, HMGCS2, HMOX1, HNF1A, HNF4A, HNF4G, HNRNPA1L3, HNRNPCL1, HOPX, HP, HPCAL4, HPD, HPGD, HRC, HRG, HRH2, HS3ST1, HS3ST2, HS6ST2, HSD17B14, HSD17B2, HSF4, HSH2D, HSPA2, HSPB3, HSPB6, HSPB7, HSPE1, HTRA3, HTRA4, ICAM1, ICAM3, ICOS, ID3, IDNK, IDO1, IFI16, IFI27, IFI44L, IFI6, IFIT1, IFITM1, IFITM2, IFNG, IGDCC4, IGF1, IGF2, IGFBP1, IGFBP6, IGFL2, IGFN1, IGL, IGLL1, IGLL5, IGSF6, IKBKE, IKZF1, IKZF3, IL10RA, IL12RB1, IL16, IL17D, IL17RB, IL18RAP, IL1RN, IL21R, IL27RA, IL2RA, IL2RB, IL2RG, IL33R, IL4I1, IL4R, IL6, IL7R, IMPDH1, IMPG1, INHBA, INPP5D, INSM1, IP6K3, IQSEC3, IRF1, IRF4, IRF7, IRF8, IRX1, IRX3, ISG20, ISLR, ISOC2, ITGA11, ITGA4, ITGA5, ITGA7, ITGAD, ITGAL, ITGAM, ITGAX, ITGB1BP2, ITGB2, ITGB3, ITGB6, ITGB7, ITGB8, ITGBL1, ITK, ITLN1, ITM2A, IYD, JAK3, JAKMIP1, JAML, JCHAIN, JPH1, JPH2, JPH3, JSRP1, JUNB, KAZALD1, KCNA1, KCNA2, KCNA3, KCNC3, KCNE4, KCNE5, KCNH6, KCNJ10, KCNJ5, KCNK10, KCNK2, KCNK5, KCNK6, KCNMA1, KCNN4, KCNQ2, KCNQ5, KCP, KCTD17, KDELR3, KDM5D, KHK, KIAA1191, KIAA1549, KIF11, KIF20A, KIF21B, KIF26B, KIFC2, KL, KLF15, KLHL30, KLHL31, KLHL34, KLHL38, KLHL41, KLHL6, KLK1, KLK4, KLRB1, KLRD1, KLRG2, KMO, KNG1, KRT13, KRT17, KRT19, KRT5, KRT7, KRT80, KSR2, L2HGDH, LAG3, LAIR1, LAMA1, LAMA3, LAMA4, LAMB3, LAMC2, LAMP3, LAPTM5, LAT2, LAX1, LCK, LCN2, LCP1, LCP2, LDB3, LDHC, LDHD, LDLR, LEFTY1, LEP, LGALS1, LGALS12, LGALS2, LGALS9, LGI2, LGR5, LHFPL2, LHX4, LILRA4, LILRA5, LILRB1, LILRB2, LILRB3, LILRB4, LILRB5, LIMD2, LIMK1, LIPA, LIPC, LIPG, LIPH, LIX1, LMNB1, LMOD3, LOC102723407, LOC102724023, LOC102724197, LOC102724594, LOC102724971, LOX, LOXL1, LOXL2, LPA, LPIN3, LPL, LPXN, LRG1, LRP2, LRRC15, LRRC17, LRRC19, LRRC25, LRRC37A3, LRRC38, LRRC39, LRRC75B, LRRK1, LRRN1, LRRN4, LRRN4CL, LSP1, LST1, LTB, LTBP1, LTBP2, LTF, LXN, LY6H, LY86, LY9, LYN, LYNX1, LYVE1, LYZ, MAB21L4, MACC1, MACROD1, MADCAM1, MAFA, MAFB, MAMSTR, MAN1C1, MAN2B1, MAP3K20, MAP3K8, MAP4K1, MAPK12, MAPT, MARCHF1, MARCKSL1, MARCO, MARVELD1, MATK, MB, MCCD1, MCEMP1, MCHR1, MCRIP2, MCUB, MDFI, MDK, MEDAG, MEF2C, MEGF10, MEGF11, MEI1, MELK, MELTF, MEOX1, MEOX2, MFAP2, MFAP4, MFAP5, MFNG, MGAM, MICAL2, MILR1, MIOX, MIXL1, MKI67, MLIP, MLXIPL, MME, MMP11, MMP12, MMP14, MMP16, MMP17, MMP19, MMP2, MMP25, MMP7, MMP9, MMRN1, MN1, MNDA, MOGAT3, MPEG1, MRAP, MRC1, MRLN, MRO, MROH2A, MRPL23, MS4A1, MS4A10, MS4A4A, MS4A6A, MS4A7, MSC, MSLN, MSR1, MSRA, MSS51, MST1, MT-ATP6, MT-ATP8, MT-CO2, MT-CO3, MT-CYB, MT-ND1, MT-ND2, MT-ND3, MT-ND4, MT-ND4L, MT-ND5, MT-ND6, MT1F, MT1G, MT1H, MT1HL1, MT1X, MTARC2, MTHFD2, MTTP, MUC13, MUC15, MUC16, MUC20, MX1, MXRA5, MXRA8, MYBL2, MYBPC1, MYBPC2, MYBPH, MYC, MYF6, MYH1, MYH11, MYH2, MYH3, MYH6, MYH7, MYH8, MYL1, MYL11, MYL2, MYL3, MYL4, MYL5, MYL6B, MYLK2, MYMK, MYO18B, MYO1F, MYO1G, MYO3B, MYO7B, MYOC, MYOG, MYOM1, MYOM2, MYOM3, MYOT, MYOZ1, MYOZ2, MYOZ3, MYPN, MYT1, MZB1, NAGS, NAMPT, NAT8, NBEAL1, NCAPG, NCAPH, NCF1, NCF2, NCF4, NCKAP1L, NCMAP, NCOR2, NDNF, NDUFA13, NEB, NECAB2, NELL1, NELL2, NEU4, NEXN, NFAM1, NFAT5, NFATC2, NFATC4, NFE2L3, NFKBIZ, NGFR, NHERF4, NIBAN1, NIBAN3, NIPAL1, NKAIN1, NKAIN4, NKG7, NKX6-2, NLGN4Y, NLRC3, NLRC5, NLRP1, NMRK2, NNAT, NNMT, NOS1, NOX4, NPDC1, NPFFR1, NPHS1, NPHS2, NPIPA7, NPIPA8, NPIPB5, NPL, NPR3, NPTX2, NPY1R, NQO2, NR1D1, NR1I3, NRAP, NRIP3, NRK, NRP2, NSG1, NTM, NTRK3, NUDT4B, NUGGC, OAS1, OAS2, OAS3, OAT, OBSCN, OGN, OLFM4, OLFML2B, OSMR, OSR1, OTOGL, P2RX5, P2RX6, P2RX7, P2RY10, P2RY8, P3H3, P4HA2, P4HA3, PACSIN3, PADI2, PAGE4, PAH, PALD1, PAMR1, PANK1, PAPPA, PAPPA2, PAQR4, PARP14, PARP15, PARP8, PARVG, PAX5, PC, PCDH10, PCK1, PCK2, PCLO, PCOLCE, PCP4, PCSK1N, PCYT2, PDCD1, PDCD1LG2, PDE1B, PDE4DIP, PDGFRL, PDK1, PDK4, PDLIM1, PDLIM3, PDLIM4, PDLIM7, PDPN, PDZD2, PDZK1IP1, PEBP4, PENK, PEPD, PERM1, PFKFB3, PGAM2, PGF, PGGHG, PHETA2, PHKG1, PHLDA2, PHYH, PI15, PI16, PI3, PIEZO2, PIK3AP1, PIK3CD, PIK3CG, PIK3R5, PILRB, PIM1, PIM2, PIPOX, PITX1, PKIA, PKLR, PKP3, PLA2G12B, PLA2G2A, PLA2G2D, PLA2G7, PLA2R1, PLAAT2, PLAC8, PLAU, PLAUR, PLCB1, PLCB2, PLCB4, PLCH2, PLCL1, PLD4, PLEK, PLEKHG4B, PLEKHO1, PLEKHO2, PLEKHS1, PLG, PLIN1, PLIN3, PLIN4, PLN, PLP1, PLP2, PLPPR1, PLPPR4, PLTP, PLXNC1, PM20D1, PMEPA1, PMP22, PNOC, PNPLA1, PODN, PODNL1, PON1, POSTN, POU2AF1, POU2F2, PPDPFL, PPM1L, PPP1R18, PPP1R1A, PPP1R27, PPP2R1B, PPP2R3B, PRDM1, PRDM16, PREX1, PRF1, PRG4, PRKAA2, PRKCB, PRKCH, PRLR, PRND, PROB1, PROC, PRODH, PRODH2, PROM1, PROX1, PROZ, PRR35, PRRG3, PRRT4, PRRX1, PRSS36, PRTN3, PRUNE2, PSAT1, PSCA, PSMA8, PSMB8, PSMB9, PSTPIP1, PTAFR, PTER, PTGDS, PTGER1, PTGER3, PTGES3L, PTGFRN, PTGIS, PTGS1, PTH1R, PTP4A3, PTPN22, PTPN6, PTPN7, PTPRC, PTPRD, PTPRE, PTPRN, PTPRQ, PTPRU, PTX3, PVALB, PXDN, PXDNL, PYCARD, PYCR1, PYGM, PYHIN1, RAB31, RAB37, RAB3C, RAB42, RAB7B, RAC2, RANBP3L, RAP1GAP, RAP2B, RAPSN, RARRES1, RARRES2, RASA3, RASAL3, RASD1, RASGRP2, RASL11B, RASSF2, RASSF5, RBFOX1, RBM24, RBP2, RBP4, RBP5, RBP7, RCN3, RCSD1, RDH12, REEP6, REG1A, REG3G, RELB, RELT, REN, RENBP, REPS2, RERGL, RESF1, RFLNA, RGCC, RGMA, RGN, RGS1, RGS10, RGS19, RGS4, RHBDF2, RHCG, RHOH, RIDA, RIN1, RIPOR2, RNASE1, RNASE2, RNASE6, RNASET2, RNF144B, RNF152, RNF166, RNF183, RNF186, RNF212B, RNF39, RORB, RORC, RPL21, RPL39, RPS10, RPS15A, RPS2, RPS21, RPS26, RPS29, RPS4Y1, RRAD, RRM2, RTN1, RTN2, RTP5, RUNX1, RUNX3, RXFP2, RXRG, RYR1, RYR3, S100A1, S100A11, S100A12, S100A14, S100A4, S100A8, S100A9, S1PR3, S1PR4, SAA1, SAA2, SACK1D, SAMD3, SAMD9L, SAMHD1, SAMSN1, SARDH, SASH3, SAT2, SCARA3, SCARA5, SCARF2, SCEL, SCG2, SCG5, SCIMP, SCML4, SCN4A, SCN5A, SCRG1, SCT, SCTR, SCUBE1, SDC3, SDS, SEC24D, SECTM1, SEL1L3, SELE, SELL, SELPLG, SEMA3C, SEMA4B, SEMA6B, SEMA6C, SEMA6D, SEPTIN1, SERPINA1, SERPINA6, SERPINB3, SERPINB9, SERPINC1, SERPINE1, SERPINE2, SERPINF1, SERPINF2, SERPINH1, SERTM2, SFMBT2, SFN, SFRP2, SFRP4, SFXN2, SGCA, SGCD, SGCG, SGCZ, SH2B3, SH2D1A, SH3BGR, SH3BGRL3, SH3BP1, SH3GL3, SH3PXD2A, SH3PXD2B, SHD, SHISA4, SHOX2, SIGLEC1, SIGLEC10, SIGLEC12, SIGLEC16, SIGLEC8, SIGLEC9, SIM1, SIM2, SIPA1, SIRAL2, SIRPB2, SIRPG, SIT1, SIX1, SIX2, SLA, SLA2, SLAMF1, SLAMF6, SLAMF7, SLAMF8, SLC10A2, SLC11A1, SLC12A1, SLC12A3, SLC13A2, SLC13A3, SLC13A5, SLC14A1, SLC14A2, SLC15A3, SLC16A1, SLC16A12, SLC16A13, SLC16A3, SLC16A5, SLC16A7, SLC16A9, SLC17A3, SLC17A9, SLC1A3, SLC1A4, SLC1A7, SLC22A11, SLC22A12, SLC22A13, SLC22A23, SLC22A4, SLC22A5, SLC22A6, SLC22A7, SLC22A8, SLC23A1, SLC23A3, SLC25A10, SLC25A34, SLC25A42, SLC25A45, SLC25A48, SLC26A1, SLC26A4, SLC26A6, SLC26A7, SLC26A9, SLC27A2, SLC28A1, SLC28A2, SLC2A2, SLC2A3, SLC2A4, SLC2A5, SLC2A9, SLC30A2, SLC30A8, SLC34A1, SLC34A2, SLC34A3, SLC36A2, SLC37A2, SLC38A3, SLC38A4, SLC38A5, SLC39A4, SLC39A5, SLC3A2, SLC44A5, SLC47A2, SLC4A1, SLC4A11, SLC4A4, SLC4A8, SLC4A9, SLC51A, SLC51B, SLC5A1, SLC5A10, SLC5A11, SLC5A12, SLC5A2, SLC5A3, SLC5A8, SLC5A9, SLC60A1, SLC67A1, SLC6A12, SLC6A13, SLC6A18, SLC6A19, SLC6A20, SLC7A13, SLC7A7, SLC7A8, SLC7A9, SLC9A3, SLC9A9, SLCO1A2, SLCO4A1, SLFN5, SLIT2, SLN, SLPI, SMAD9, SMAP2, SMARCD3, SMIM24, SMIM3, SMIM32, SMIM38, SMOC2, SMOX, SMPX, SNTA1, SNTN, SNX20, SOCS3, SOD3, SORCS1, SORCS2, SORD, SOSTDC1, SOX10, SOX11, SOX9, SP140, SPAG5, SPARC, SPC25, SPEG, SPHK1, SPI1, SPIB, SPINK1, SPN, SPOCD1, SPON2, SPSB1, SPTB, SRGN, SRL, SRPK3, SRPX, SSC5D, SST, ST3GAL4, ST8SIA4, STAB1, STAB2, STAC2, STAC3, STAT1, STAT4, STC1, STEAP3, STEAP4, STK10, STK17B, STRA6, STRIP2, STRIT1, STUM, STYXL2, SUCNR1, SUGCT, SULF1, SULT1C4, SULT2B1, SUSD2, SUSD3, SVIL, SYCP2, SYNC, SYNM, SYNPO2, SYNPO2L, SYPL2, SYT1, SYT12, SYT7, SYT8, SYTL1, TACC3, TACSTD2, TAGAP, TAGLN, TAP1, TBC1D10C, TBC1D2, TBX15, TBX21, TBXAS1, TCAP, TCF7, TCIRG1, TCL1A, TEKT1, TENT5C, TESPA1, TEX11, TF, TFPI2, TGFB1, TGFB3, TGFBI, TGM2, THBD, THBS2, THBS4, THEMIS, THEMIS2, THNSL2, THSD7A, THY1, TIFAB, TIGIT, TIMP1, TIPE2, TLR1, TLR10, TLR2, TLR6, TLR8, TM4SF1, TM4SF19, TM4SF5, TMC3, TMC6, TMC8, TMEM108, TMEM119, TMEM130, TMEM132A, TMEM132E, TMEM139, TMEM156, TMEM174, TMEM184A, TMEM207, TMEM229B, TMEM233, TMEM252, TMEM38A, TMEM45A, TMEM52, TMEM82, TMIGD3, TMOD1, TMPRSS4, TMSB10, TMSB4X, TMSB4Y, TMT1B, TNC, TNFAIP3, TNFAIP6, TNFAIP8, TNFRSF11A, TNFRSF13B, TNFRSF13C, TNFRSF17, TNFRSF18, TNFRSF1B, TNFRSF9, TNFSF13B, TNFSF14, TNFSF8, TNIP3, TNMD, TNNC1, TNNC2, TNNI1, TNNI2, TNNT1, TNNT2, TNNT3, TNXB, TOP2A, TP53I11, TP73, TPM2, TPM4, TPSB2, TPX2, TRAF1, TRAF3IP3, TRAM2, TRANK1, TRARG1, TRAT1, TRDN, TREH, TREM1, TREM2, TRIM22, TRIM29, TRIM54, TRIM6, TRIM63, TRIM7, TRIM72, TRNP1, TRPM2, TRPM3, TRPV2, TSHR, TSKU, TSPAN13, TSPAN32, TSPO, TST, TTC24, TTC36, TTN, TTR, TUB, TUBAL3, TUBB6, TUNAR, TWIST1, TXLNB, TXNDC5, TYMP, TYROBP, TYRP1, TYW1B, UBASH3A, UBASH3B, UBD, UBE2C, UBE2J1, UBE2L6, UCHL1, UCP2, UCP3, UGT1A9, UGT2A1, UGT2B10, UGT2B7, UHRF1, UMOD, UNC13D, UNC45B, UNC5A, UPB1, UPK1A, UPK3B, UPP2, UQCR11, USH2A, USP13, USP2, USP6, USP9Y, UTY, VASH1, VAV1, VCAM1, VCAN, VDR, VGLL3, VIL1, VIM, VMO1, VNN1, VNN2, VOPP1, VPREB3, VSIG4, VSIR, VTCN1, VTN, VWF, WAS, WDFY4, WDR72, WFDC2, WIPF1, WNK4, WNT10A, WNT2, WNT2B, WNT5A, WNT7B, XBP1, XCR1, XG, XIRP1, XIRP2, XKR4, XPNPEP2, XYLB, YBX3, YIPF7, ZAP70, ZBED2, ZBP1, ZBTB16, ZBTB32, ZCCHC12, ZFHX4, ZFP57, ZFY, ZNF106, ZNF385A, ZNF469, ZNF683, ZNF831, ZPLD1, ZYG11A
Column: Table_2.xlsx-network_assignment-gene

Paper: PMC11286594 (part 2 of 2)
